Paper: PMC7844836
Source: Rummagene, which extracts columns of genes from supplementary tables. Genes are given as human symbols even where the study used another organism, and not in the table's order.

Column: OR-26-483.nxml--Unnamed_0
Caption: cells and control cells (Fig. 3A). The top 10 altered genes are listed in **Table 1**  The Top 10 Significantly Altered (Upregulated and Downregulated) Genes in Cells Treated With Tanshinone (TSN) or Arecoline (Are)ControlUpregulated genesCYTL1PDK4FAM49BLUZP2LSD1TBX1APOOLCHST13TCAM1PABCB1Downregulated genesWFDC1ANO2MAGEA6TVP23AGSTP1HAMPKLHL13TP53CGA
Genes (16): ABCB1, ANO2, APOOL, CGA, CHST13, CYRIB, CYTL1, GSTP1, HAMP, KLHL13, LUZP2, MAGEA6, PDK4, TBX1, TVP23A, WFDC1
